Paper: PMC11842593
Gene lists read by software from the paper's tables and supplementary files (Rummagene). Names were converted to human gene symbols, whatever the organism studied; row order is not kept.

Column: 41598_2025_Article_89840.nxml-Table_3-Algorithm
Genes (5): ATP5PF, F7, F2, F3, F5
